Paper: PMC12041266 (part 9 of 14)
Source: Rummagene, which extracts columns of genes from supplementary tables. Genes are given as human symbols even where the study used another organism, and not in the table's order.

Column: 41467_2025_59427_MOESM4_ESM.xlsx-GOBP_up_KOvWT-Unnamed_17
Genes (34): GNL3L, CHGB, RHOC, FLNA, RTN4, DYRK1B, PLXNA4, SESN2, EPB41L3, PTPRG, TGFBR2, SYNE3, ZBTB38, ZNF609, SALL1, DPYSL4, ARHGAP35, NOS1, ADCY6, ZNF282, LBH, PRKACB, ERBB4, HSPG2, ING4, SHANK3, JUNB, AKAP12, SH3PXD2A, SH3BP1, CDKL2, CDC42BPB, NTN1, EIF2AK3

Column: 41467_2025_59427_MOESM4_ESM.xlsx-GOBP_up_KOvWT-Unnamed_18
Genes (29): MYO18A, FLNA, SYT11, EPHB1, SASH1, MYO6, CDKL5, FBXW11, RELA, RPS6KA5, MAPT, RFX3, LMTK2, HIPK2, DPYSL5, TGFBR2, PREX1, PDK1, GPC6, SALL1, DYRK1B, SHANK2, ZNF703, RHOB, ARHGAP35, RFX2, KCNH2, RAP1GAP, ADAMTS17

Column: 41467_2025_59427_MOESM4_ESM.xlsx-GOBP_up_KOvWT-Unnamed_19
Genes (31): FBXW11, VAMP2, BASP1, ZBTB38, PGM5, PTPRG, MITF, CDKL2, SASH1, EPHB4, DPYSL2, SH3PXD2B, AGRN, SLC9A1, SBK1, DYRK1A, RPS6KA5, ZYX, ARHGAP23, CSNK1D, BCL3, PLXNA2, SYDE1, NCKIPSD, ZFP36L1, LBH, HIPK2, SESN2, LMTK2, GLI2, RFX3

Column: 41467_2025_59427_MOESM4_ESM.xlsx-GOBP_up_KOvWT-Unnamed_20
Genes (29): MAPT, TPPP, FBXW4, MGAT3, DYRK1A, MYH9, PDK1, RHOB, CSNK1D, ZBTB38, RFX3, DPF1, CACNG4, RPS6KA5, NTN3, NUAK1, STRIP1, LMTK3, LMO7, ZNF385A, TRIM44, SMPD1, BHLHA15, NR4A3, PRKCA, SALL2, MAP3K10, ITGB8, PPFIA4

Column: 41467_2025_59427_MOESM4_ESM.xlsx-GOBP_up_KOvWT-Unnamed_21
Genes (27): E2F7, WLS, ARHGAP20, STX3, MITF, EFNB1, DIAPH3, QSOX1, SALL3, CDKL2, MATK, VRK3, CGNL1, PRKAR1A, EBF4, BASP1, RFX3, PREX1, CDKL5, PGM5, CIC, DYRK1A, SDK2, DPF1, ENPP2, PRKCA, HCFC1

Column: 41467_2025_59427_MOESM4_ESM.xlsx-GOBP_up_KOvWT-Unnamed_22
Genes (25): FBXW8, PRKAR2A, RPS6KA5, FLNA, PIAS4, PCLO, HUNK, RFX3, SYDE1, LMX1B, MARK4, DYRK1B, CDKL5, TJP2, CCBE1, ZBED3, DPF1, LBH, HIC1, HCFC1, VRK3, CREB3L2, DNER, TTBK2, CAPN1

Column: 41467_2025_59427_MOESM4_ESM.xlsx-GOBP_up_KOvWT-Unnamed_23
Genes (22): TGFBR2, MITF, EPHB2, CIC, ADAMTS7, DYRK1B, PLK3, TLE6, PRKACB, DPYSL2, PRKAR2A, TTBK2, CTSH, GPC1, DMTN, PRKAR1A, DPF1, DYRK1A, ZNF395, IGFBP5, KLF10, ARHGAP20

Column: 41467_2025_59427_MOESM4_ESM.xlsx-GOBP_up_KOvWT-Unnamed_24
Genes (23): FBXW11, EPHB2, HCFC1, EPB41L3, CASZ1, TGFBR2, LMTK2, SH3BP1, ARID1B, LMTK3, COL26A1, PIAS4, LPIN2, KIF5A, EPHB1, ARHGDIA, CRADD, JUNB, DYNC1H1, HIPK2, MITF, TSC22D4, RFX7

Column: 41467_2025_59427_MOESM4_ESM.xlsx-GOBP_up_KOvWT-Unnamed_25
Genes (24): CHST8, LMO7, STAT3, PIAS4, CSPG5, COL26A1, KLF10, SLIT3, TLE2, LMTK3, ERN1, TIMELESS, MATK, TGFB1, ZNF385A, PRKCA, HIPK2, PLXNA2, HCFC1, ZNF837, ARHGDIA, VAMP2, NOTCH1, PLXNA4

Column: 41467_2025_59427_MOESM4_ESM.xlsx-GOBP_up_KOvWT-Unnamed_26
Genes (21): CSNK1D, HCFC1, EPHB2, PAK4, HUNK, ZNF395, DLX2, NGEF, COL25A1, KMT2A, SEMA6B, TSC22D4, APOE, ZHX2, ZNF282, ACTA2, IGF2, DYRK1A, SRGAP2B, RPS6KA5, SLIT3

Column: 41467_2025_59427_MOESM4_ESM.xlsx-GOBP_up_KOvWT-Unnamed_27
Genes (22): ITGA3, CGNL1, TNKS, ELF4, ZBTB38, BARD1, APLP1, TGFBR2, EPHB1, DAB2IP, EPHB2, LRCH3, SBK1, ZHX3, LMX1B, MATK, DYRK1B, SASH1, TMOD2, NOTCH1, CASZ1, TLE2

Column: 41467_2025_59427_MOESM4_ESM.xlsx-GOBP_up_KOvWT-Unnamed_28
Genes (20): SRCAP, SIPA1, NEDD4L, EPHB1, CAMKV, ZHX2, RFX2, SUPT6H, SEMA6B, RBM15, ZNF516, ZNF395, LAMB2, TMOD2, ERN1, PRKCA, LMTK2, PPP1R16B, EPHB4, MYO5A

Column: 41467_2025_59427_MOESM4_ESM.xlsx-GOBP_up_KOvWT-Unnamed_29
Genes (21): PRKCA, HIF1A, PLK3, DYRK1B, PAK4, ZHX3, SEMA6B, MAGED1, CASZ1, MMP2, ZP3, SPAG9, RPS6KA2, PSEN1, EPHB4, RFX3, ZNF282, SHPK, SORBS1, SHROOM3, DYRK1A

Column: 41467_2025_59427_MOESM4_ESM.xlsx-GOBP_up_KOvWT-Unnamed_30
Genes (19): NTNG2, APLP1, FOXO1, TSSK6, PRKAB2, CSNK1D, NOTCH1, PLXNA4, SULF1, CAMK4, PRDM11, RBM15, RHOC, FBXW11, NAV1, NGFR, TSHZ1, TRIM56, MITF

Column: 41467_2025_59427_MOESM4_ESM.xlsx-GOBP_up_KOvWT-Unnamed_31
Genes (19): BIRC5, HDAC4, HSPG2, PRKCA, UNC5A, ZBTB38, GLIS1, MAP3K10, PRDM11, STARD13, KMT2A, LMO7, KLF2, SEMA6B, IGFBP5, SREBF2, BAZ1B, NTNG2, FOXO1

Column: 41467_2025_59427_MOESM4_ESM.xlsx-GOBP_up_KOvWT-Unnamed_32
Genes (19): TLE6, LMO7, ARHGEF12, EPN2, UNC5A, TNKS, GLIS1, VRK3, RFX3, SCN8A, CASZ1, SUN2, ADAM15, AUTS2, GLIS2, HIF1A, BRSK1, ZNF282, BHLHA15

Column: 41467_2025_59427_MOESM4_ESM.xlsx-GOBP_up_KOvWT-Unnamed_33
Genes (18): ERN1, RNASEL, PHF21A, UNC5B, FBXW11, NOTCH1, PLEKHG5, TGFBR2, NCOR2, EBF4, MED12L, KMT2B, RHOB, SLC9A1, ACE, PHKA2, SHANK3, COL4A2

Column: 41467_2025_59427_MOESM4_ESM.xlsx-GOBP_up_KOvWT-Unnamed_34
Genes (18): ZBTB38, STX1B, ARHGEF17, KCTD7, MMP15, ZEB1, PSEN1, TGFB1, GLIS2, SEMA4B, SBNO2, ZBTB3, ERN1, CLIP2, KMT2A, SHANK2, CAMK2D, HIC1

Column: 41467_2025_59427_MOESM4_ESM.xlsx-GOBP_up_KOvWT-Unnamed_35
Genes (19): MYO1E, IGFBP5, ASXL2, HDAC4, COL4A1, DAB2IP, ZNF703, ERN1, KMT2B, TLE6, PRKCA, RFX3, SBNO2, MYO6, PRDM11, TFDP2, LMTK2, INCENP, NUAK1

Column: 41467_2025_59427_MOESM4_ESM.xlsx-GOBP_up_KOvWT-Unnamed_36
Genes (18): GRK5, TIMELESS, NKX6-1, HMBOX1, TPPP3, HIF1A, SHANK3, SEMA4F, P4HA2, PRKCA, SEMA4B, IGSF8, APOE, PPP2R5B, NCOR2, LRP5, HCFC1, TSSK6

Column: 41467_2025_59427_MOESM4_ESM.xlsx-GOBP_up_KOvWT-Unnamed_37
Genes (18): STAT3, PPARGC1A, SEMA4F, SHANK1, PSEN1, ARAP3, IRAK1, BIRC5, COL4A2, BRSK1, ZEB1, COL4A4, MAF, ZNF703, FOXO1, HIVEP2, GAB2, NLGN2

Column: 41467_2025_59427_MOESM4_ESM.xlsx-GOBP_up_KOvWT-Unnamed_38
Genes (18): ARAP1, HOOK2, PRDM11, ZNF425, TNKS, GAB2, PRKCA, PPARGC1A, BRSK1, ZP3, GLIS1, L1CAM, COL6A2, PGK1, ZBED3, PRKAR1A, TFDP2, ADAM22

Column: 41467_2025_59427_MOESM4_ESM.xlsx-GOBP_up_KOvWT-Unnamed_39
Genes (18): L1CAM, MARK4, RHOC, ZNF423, GLIS2, HIF1A, RFX7, ZBTB7C, BCL9L, TIMELESS, RNASEL, KLHL11, PXDN, MITF, L3MBTL4, COL4A1, CRMP1, SPTB

Column: 41467_2025_59427_MOESM4_ESM.xlsx-GOBP_up_KOvWT-Unnamed_40
Genes (18): NKX6-1, ZNF837, FNIP2, CAMK2D, ARTN, FUT1, FOXO1, SEMA4F, SMAD2, HDAC4, P4HA2, STAT5A, WDR54, SLC9A1, AGRN, NRXN2, BIRC5, SPTB

Column: 41467_2025_59427_MOESM4_ESM.xlsx-GOBP_up_KOvWT-Unnamed_41
Genes (18): GLIS2, PLEC, RELA, HDAC5, SMAD2, FZD1, HIF1A, ZP3, PNCK, PAK4, PML, ARTN, NGFR, SULF1, COL4A4, SHANK3, RAI1, LMX1B

Column: 41467_2025_59427_MOESM4_ESM.xlsx-GOBP_up_KOvWT-Unnamed_42
Genes (17): L3MBTL4, GLIS2, HIPK2, RHOC, DHX30, UGCG, PLK3, COL6A2, EPHA2, SBNO2, ABCA2, SRPK2, TNKS, ZBTB17, SHANK3, DLX2, NOTCH1

Column: 41467_2025_59427_MOESM4_ESM.xlsx-GOBP_up_KOvWT-Unnamed_43
Genes (15): NUAK1, CBX6, CDK18, LLGL1, ZNF395, RAI1, MYO6, SRCIN1, PRDM11, RHOB, ERBB4, PXDN, SMAD4, HDAC4, SRC

Column: 41467_2025_59427_MOESM4_ESM.xlsx-GOBP_up_KOvWT-Unnamed_44
Genes (15): HDAC9, ARHGAP23, APOE, SMAD4, HDAC5, MBP, EPPK1, GRK5, TGFB1, CDT1, EPHA2, RHOB, TTBK2, ERBB4, CASZ1

Column: 41467_2025_59427_MOESM4_ESM.xlsx-GOBP_up_KOvWT-Unnamed_45
Genes (13): PCDH1, NOTCH1, PHC1, IRAK1, CYLD, TP53INP2, AUTS2, CSNK1A1, FOXO1, BST2, NUAK1, TUBGCP3, ZNF423

Column: 41467_2025_59427_MOESM4_ESM.xlsx-GOBP_up_KOvWT-Unnamed_46
Genes (14): KMT2A, TGFB1, GRK5, HLCS, IGF2, MAPT, MAPK11, NKX6-1, APOE, ADAM15, RELA, PRDM11, CDC42BPG, MARK4

Column: 41467_2025_59427_MOESM4_ESM.xlsx-GOBP_up_KOvWT-Unnamed_47
Genes (15): MFGE8, WFS1, NFATC1, HDAC9, TRAF4, ARNT2, ZNF423, PPARGC1A, GLIS2, MAN2A1, STAT3, SRCAP, TRIP6, LIF, IRAK1

Column: 41467_2025_59427_MOESM4_ESM.xlsx-GOBP_up_KOvWT-Unnamed_48
Genes (15): ZBED3, HMBOX1, PRKAR1A, FOXO1, PPARGC1A, TGFB1, MYADM, MICAL2, APOE, ZBTB16, ERBB4, TNKS, PLEC, LIMK1, NR2F2

Column: 41467_2025_59427_MOESM4_ESM.xlsx-GOBP_up_KOvWT-Unnamed_49
Genes (14): PTCH1, NFATC1, SBNO2, ZBTB16, TRIM44, MARK4, NFATC4, TSHZ1, BCL3, EPPK1, EIF2AK3, BCL9L, SOCS6, RELA

Column: 41467_2025_59427_MOESM4_ESM.xlsx-GOBP_up_KOvWT-Unnamed_50
Genes (14): NEDD4L, MAPT, IGF2, AMOTL1, BRD4, FZD1, STAT3, ZNF703, NR2F2, FOSL2, BRAF, FNIP2, GLIS2, MARK4

Column: 41467_2025_59427_MOESM4_ESM.xlsx-GOBP_up_KOvWT-Unnamed_51
Genes (13): CDC42BPB, FZD1, SCD5, PAK4, TBX20, HMBOX1, GDF7, PSEN1, NR2F2, SMAD2, SUPT5H, NGEF, WDTC1

Column: 41467_2025_59427_MOESM4_ESM.xlsx-GOBP_up_KOvWT-Unnamed_52
Genes (12): NFKB2, ZNF425, SRPK2, SBNO2, SMAD2, HIPK2, HIF1A, LIMK1, FOSL1, ZBTB17, FOXN3, OPTN

Column: 41467_2025_59427_MOESM4_ESM.xlsx-GOBP_up_KOvWT-Unnamed_53
Genes (13): SMAD2, SMAD4, FOXO1, CDK18, ARNT2, WNK2, ZNF423, SUPT5H, SEMA4F, TP73, FOSL2, GTF2IRD1, ZNF703

Column: 41467_2025_59427_MOESM4_ESM.xlsx-GOBP_up_KOvWT-Unnamed_54
Genes (11): SMAD2, L1CAM, BMP7, TBX20, TGFB1, RCOR2, SMAD4, CAMK4, FOSL1, CDK18, GLIS1

Column: 41467_2025_59427_MOESM4_ESM.xlsx-GOBP_up_KOvWT-Unnamed_55
Genes (10): CDK12, SPEN, ZNF425, MED12L, CDK14, TGFB1, MLXIPL, NELL1, KLHL25, AUTS2

Column: 41467_2025_59427_MOESM4_ESM.xlsx-GOBP_up_KOvWT-Unnamed_56
Genes (11): WFS1, CDK14, ZBTB16, NR4A3, SMAD4, CSNK1A1, SDK1, TP73, ZBTB3, ZNF423, NR1H2

Column: 41467_2025_59427_MOESM4_ESM.xlsx-GOBP_up_KOvWT-Unnamed_57
Genes (10): CDC42BPG, ARTN, ZNF496, PHC1, YEATS2, SMAD2, ZBTB16, PHF21A, AGO2, EIF2AK3

Column: 41467_2025_59427_MOESM4_ESM.xlsx-GOBP_up_KOvWT-Unnamed_58
Genes (11): IGF2, SPEN, STAT3, LIMK1, BHLHE40, TGFB1, MAFF, CSPG5, CSRNP1, GLIS2, AMBN

Column: 41467_2025_59427_MOESM4_ESM.xlsx-GOBP_up_KOvWT-Unnamed_59
Genes (10): MESP1, NFATC1, SMAD4, LIF, CDK12, SLC9A1, NR1H2, BCL3, EIF2AK3, APBA1

Column: 41467_2025_59427_MOESM4_ESM.xlsx-GOBP_up_KOvWT-Unnamed_60
Genes (11): LHX4, DAB2IP, KLHL22, ZBTB16, CDKN1A, LRCH4, PHC1, MAP3K10, RAI1, NFATC1, NR2F2

Column: 41467_2025_59427_MOESM4_ESM.xlsx-GOBP_up_KOvWT-Unnamed_61
Genes (10): NR2F2, ZNF536, SBNO2, BMP7, TP73, SDK2, CITED2, DAB2IP, BRAF, TGFB1

Column: 41467_2025_59427_MOESM4_ESM.xlsx-GOBP_up_KOvWT-Unnamed_62
Genes (10): FBXO31, CSRNP1, KLF2, SUPT5H, HMBOX1, CDC42BPB, OGG1, GTF2IRD1, NR1H2, NR2F2

Column: 41467_2025_59427_MOESM4_ESM.xlsx-GOBP_up_KOvWT-Unnamed_63
Genes (10): PARP10, HIPK2, PML, GLI2, MESP1, BMP7, FOXN3, MYO6, ZBTB16, RCOR2

Column: 41467_2025_59427_MOESM4_ESM.xlsx-GOBP_up_KOvWT-Unnamed_64
Genes (10): ING4, HIPK2, MESP1, EIF2AK3, NFKB2, BMPR2, WNK2, BMP7, ZNF425, GDF7

Column: 41467_2025_59427_MOESM4_ESM.xlsx-GOBP_up_KOvWT-Unnamed_65
Genes (10): PML, MAN2B1, SBK1, DAB2IP, FOSL2, CIC, KDM5C, GDF7, LDB1, APOE

Column: 41467_2025_59427_MOESM4_ESM.xlsx-GOBP_up_KOvWT-Unnamed_66
Genes (10): MLXIPL, TAB1, GDF7, NR2F2, ZNF488, HEYL, HIVEP2, THRA, LDB1, WNK2

Column: 41467_2025_59427_MOESM4_ESM.xlsx-GOBP_up_KOvWT-Unnamed_67
Genes (9): SREBF1, MLXIPL, CITED2, FOSL1, CDK12, FOXN3, THRA, RPRD1A, CAMK4

Column: 41467_2025_59427_MOESM4_ESM.xlsx-GOBP_up_KOvWT-Unnamed_68
Genes (10): CITED2, MAP3K10, BMP7, MLXIPL, ARRB1, YEATS2, NKX6-1, CDK14, NCOA2, BCL3

Column: 41467_2025_59427_MOESM4_ESM.xlsx-GOBP_up_KOvWT-Unnamed_69
Genes (9): NR4A3, TP73, PIGS, GLI2, PPARGC1A, PML, ZNF219, CDK12, TSC22D4

Column: 41467_2025_59427_MOESM4_ESM.xlsx-GOBP_up_KOvWT-Unnamed_70
Genes (8): BMPR2, ZHX2, HEYL, BCL3, IRF2BPL, AGO2, CDK14, ZKSCAN1

Column: 41467_2025_59427_MOESM4_ESM.xlsx-GOBP_up_KOvWT-Unnamed_71
Genes (8): BCL3, MLXIPL, FOXD2, PTPRM, BHLHE40, ING4, ZNF407, ZBTB7C

Column: 41467_2025_59427_MOESM4_ESM.xlsx-GOBP_up_KOvWT-Unnamed_72
Genes (8): ZHX3, MAP3K10, YEATS2, LBH, ZBED3, PTPRH, MYBL2, MAFF

Column: 41467_2025_59427_MOESM4_ESM.xlsx-GOBP_up_KOvWT-Unnamed_73
Genes (8): CIC, TCF12, BCL9L, LHX4, PTPRF, NOS1, RCOR2, ZNF219

Column: 41467_2025_59427_MOESM4_ESM.xlsx-GOBP_up_KOvWT-Unnamed_74
Genes (7): TP73, BCL3, KLF10, KDM6B, STAT5A, BAZ1B, PTPRG

Column: 41467_2025_59427_MOESM4_ESM.xlsx-GOBP_up_KOvWT-Unnamed_75
Genes (7): UBXN7, KLF10, SMAD2, TSC22D4, BHLHE40, ZNF496, SREBF2

Column: 41467_2025_59427_MOESM4_ESM.xlsx-GOBP_up_KOvWT-Unnamed_76
Genes (7): ABCA2, NCOA2, QSOX1, KDM5A, MAP3K10, ZHX2, NCOR2

Column: 41467_2025_59427_MOESM4_ESM.xlsx-GOBP_up_KOvWT-Unnamed_77
Genes (7): KLF12, SREBF1, RCOR2, TOX3, ZBTB17, CSRNP1, DUSP4

Column: 41467_2025_59427_MOESM4_ESM.xlsx-GOBP_up_KOvWT-Unnamed_78
Genes (6): ZEB1, PLK3, MESP1, PPP1R12A, FOXD2, ZHX3

Column: 41467_2025_59427_MOESM4_ESM.xlsx-GOBP_up_KOvWT-Unnamed_79
Genes (6): PPP1R12A, SPTY2D1, RBM15, CBX6, BMPR2, HUNK

Column: 41467_2025_59427_MOESM4_ESM.xlsx-GOBP_up_KOvWT-Unnamed_80
Genes (6): SMAD4, RELA, PPP2R5B, DNMT3A, LDB1, TCF12

Column: 41467_2025_59427_MOESM4_ESM.xlsx-GOBP_up_KOvWT-Unnamed_81
Genes (6): RELB, SREBF2, TGFB1, DUSP9, VEZF1, THRA

Column: 41467_2025_59427_MOESM4_ESM.xlsx-GOBP_up_KOvWT-Unnamed_82
Genes (6): AUTS2, SREBF2, DDB2, ETV5, CUX1, CITED2

Column: 41467_2025_59427_MOESM4_ESM.xlsx-GOBP_up_KOvWT-Unnamed_83
Genes (6): ARRB1, NCOR2, GBX1, WFS1, ETV5, TGFBR2

Column: 41467_2025_59427_MOESM4_ESM.xlsx-GOBP_up_KOvWT-Unnamed_84
Genes (6): BRD4, ZBTB16, RGMA, B3GNT8, ZEB1, GLI2

Column: 41467_2025_59427_MOESM4_ESM.xlsx-GOBP_up_KOvWT-Unnamed_85
Genes (6): TOX3, FOXB1, IRF2BPL, TFDP2, PTCH1, VGF

Column: 41467_2025_59427_MOESM4_ESM.xlsx-GOBP_up_KOvWT-Unnamed_86
Genes (6): BIRC5, TFDP2, MMP15, LBH, IGF2, ARNT2

Column: 41467_2025_59427_MOESM4_ESM.xlsx-GOBP_up_KOvWT-Unnamed_87
Genes (6): ZP3, BIRC5, ZNF460, ELF4, ZNF407, LIF

Column: 41467_2025_59427_MOESM4_ESM.xlsx-GOBP_up_KOvWT-Unnamed_88
Genes (6): L3MBTL4, MFGE8, MYBL2, NR1H2, NFATC1, IRF5

Column: 41467_2025_59427_MOESM4_ESM.xlsx-GOBP_up_KOvWT-Unnamed_89
Genes (5): NOS1, NR2F2, RNASEL, STAT3, HDAC4

Column: 41467_2025_59427_MOESM4_ESM.xlsx-GOBP_up_KOvWT-Unnamed_90
Genes (5): KDM6B, CAMK2D, DAB2IP, HDAC5, SUPT5H

Column: 41467_2025_59427_MOESM4_ESM.xlsx-GOBP_up_KOvWT-Unnamed_91
Genes (6): PPM1L, HIPK2, KLF10, HDAC9, NFKB2, RNASEL

Column: 41467_2025_59427_MOESM4_ESM.xlsx-GOBP_up_KOvWT-Unnamed_92
Genes (6): RELA, HEYL, DOT1L, NFATC4, FNIP2, NCOA2

Column: 41467_2025_59427_MOESM4_ESM.xlsx-GOBP_up_KOvWT-Unnamed_93
Genes (6): SREBF1, LRP5, CUX1, FOSL2, ZNF70, PAK4

Column: 41467_2025_59427_MOESM4_ESM.xlsx-GOBP_up_KOvWT-Unnamed_94
Genes (6): FOSL1, FOXD2, WAS, LAMB2, TBX20, ZNF71

Column: 41467_2025_59427_MOESM4_ESM.xlsx-GOBP_up_KOvWT-Unnamed_95
Genes (6): CAMK4, RELA, PPP1R12A, FLNA, MLXIPL, CSNK1A1

Column: 41467_2025_59427_MOESM4_ESM.xlsx-GOBP_up_KOvWT-Unnamed_96
Genes (6): E2F2, ZNF219, FNIP2, NR4A3, TCF12, CDC42BPG

Column: 41467_2025_59427_MOESM4_ESM.xlsx-GOBP_up_KOvWT-Unnamed_97
Genes (5): LIMK1, YEATS2, ZNF697, E2F7, VEZF1

Column: 41467_2025_59427_MOESM4_ESM.xlsx-GOBP_up_KOvWT-Unnamed_98
Genes (6): BRD4, ARID1B, AGO4, CDC42BPB, SPEN, ZNF573

Column: 41467_2025_59427_MOESM4_ESM.xlsx-GOBP_up_KOvWT-Unnamed_99
Genes (6): FBXL14, NR1H2, SREBF2, AGO2, MLXIP, ZBTB21

Column: 41467_2025_59427_MOESM4_ESM.xlsx-GOBP_up_KOvWT-Unnamed_100
Genes (6): ETV5, RORA, KCNIP3, PTPN14, BHLHE40, ARNT2

Column: 41467_2025_59427_MOESM4_ESM.xlsx-GOBP_up_KOvWT-Unnamed_101
Genes (6): RGMA, STAT3, MAFF, HIPK2, NR1H2, CELSR2

Column: 41467_2025_59427_MOESM4_ESM.xlsx-GOBP_up_KOvWT-Unnamed_102
Genes (6): SP6, SPSB3, ACTA2, DAB2IP, SALL1, STAT3

Column: 41467_2025_59427_MOESM4_ESM.xlsx-GOBP_up_KOvWT-Unnamed_103
Genes (6): KLF2, DAB2IP, CAMK4, ZNF536, TOX3, SALL2

Column: 41467_2025_59427_MOESM4_ESM.xlsx-GOBP_up_KOvWT-Unnamed_104
Genes (6): TFDP2, GTF2IRD1, PML, SALL3, FOXJ2, NOTUM

Column: 41467_2025_59427_MOESM4_ESM.xlsx-GOBP_up_KOvWT-Unnamed_105
Genes (5): HEYL, ELF4, BASP1, CDK12, KLF2

Column: 41467_2025_59427_MOESM4_ESM.xlsx-GOBP_up_KOvWT-Unnamed_106
Genes (5): ZNF516, LHX4, APLN, ZNF219, PIAS4

Column: 41467_2025_59427_MOESM4_ESM.xlsx-FuncAnnoCluster-Unnamed_12
Genes (29): RPL5, MRPS17, ZCCHC8, PECR, IFI27L2, PANK2, ZNF573, BMPR2, RBM25, HSP90AB1, CWC25, ATP5PF, DHX8, COX7B, ZNF177, RBM47, CSRNP1, DYRK4, EPHB6, ZNF331, MRPL18, PANK4, DAGLA, NDUFA8, SPEN, ZNF595, FASTKD1, FOXI3, TSEN34

Column: 41467_2025_59427_MOESM4_ESM.xlsx-FuncAnnoCluster-Unnamed_13
Genes (46): NDUFA5, NDUFA8, HIP1, ZNF594, HSPB1, CWC25, RBM47, SRP19, TRIO, BMPR2, MAPKBP1, RBM25, CWC27, PANK2, ZNF571, CELF2, IKZF3, NDUFB6, MAML2, MESP1, TES, TSEN15, SYNCRIP, ZNF331, CAMK2D, WIPF1, HJURP, PANK4, ZNF28, NDUFA12, MRPL19, ZNF573, DYRK4, CLPB, CCNH, BRSK1, FOXI3, UQCRB, FLT1, ZNF177, SF3B6, RPL34, MRPS15, DHX8, RPL5, FASTKD3

Column: 41467_2025_59427_MOESM4_ESM.xlsx-FuncAnnoCluster-Unnamed_14
Genes (55): MRPS35, MRPS15, EHMT2, NDUFB6, RNASEL, NDUFA10, ALKBH7, THRA, STK10, RPS6KA5, LGALS3, ATP5PD, HSPA4L, FRRS1, ZNF595, PANK2, RPL5, MAST3, ZNF571, ZNF609, U2AF1, SF3B6, ZNF28, KNDC1, CELF2, ZNF331, SYNCRIP, MSI2, UQCRB, HNRNPM, BMPR2, BACH2, PARS2, CLPB, TRIO, RPL34, NDUFA5, HSPB1, PWWP2B, SRSF1, ZNF496, NDUFA12, FOXI3, IRS1, NDUFS5, MKI67, FLT1, CAMK2D, MRPL16, ZSCAN9, PANK3, ZNF493, POLDIP3, HSPA14, OGG1

Column: 41467_2025_59427_MOESM4_ESM.xlsx-FuncAnnoCluster-Unnamed_15
Genes (57): KHDRBS3, IKZF3, NOC2L, NDUFA10, MAST3, UBE2L6, HERC2, ZNF594, HSPD1, NDUFA12, STK10, ZNF251, MRPL39, PRPF8, ZNF331, ZSCAN9, TRIO, SART3, PANK1, BMPR2, LTBP4, NDUFS5, ZBTB21, ZNF493, CELF2, NDUFB6, MRPS15, ZC3H12A, RPS6KA5, TBK1, COX7C, ELK3, HTATSF1, PARK7, RPL34, ALKBH8, PNCK, MSI2, CWC25, UQCRB, MKI67, ALKBH7, RORA, NDUFB4, RBM47, MRPL18, IRS1, ZNF43, EHMT2, ZNF571, SRSF1, MRPS35, PANK3, SYNCRIP, PARS2, NXT2, CCNC

Column: 41467_2025_59427_MOESM4_ESM.xlsx-FuncAnnoCluster-Unnamed_16
Genes (62): RBM15, MRPL39, ECI2, ZNF808, SF3B6, ZC3H12A, RPS6KA2, IRS4, ENO2, SART3, TBK1, ZNF493, ZNF606, RBM3, DNAJC25, PANK3, TSEN15, DDX42, U2AF1, TRIO, MRPL14, STK10, NDUFB4, ADAR, CREB3L2, PPP1CC, MAGOH, AFF3, RPL9, PRPF8, BACH2, RPL34, CHORDC1, MRPL19, ZNF251, ZSCAN9, SRC, AP2A2, COX7C, NDUFA12, PSMD6, SUPT6H, JUNB, SALL1, TNKS, EEF2K, IKZF3, PARK7, HTATSF1, MRPL18, RORA, NDUFB3, ZNF43, NDUFA10, UBE2L6, LMAN1, IRS1, NDUFA5, ZBTB21, RPS6KA5, ZNF571, NUDT5

Column: 41467_2025_59427_MOESM4_ESM.xlsx-FuncAnnoCluster-Unnamed_17
Genes (62): SALL1, DPF1, NDUFA1, ZNF251, COTL1, PANK1, NDUFA12, NDUFB3, COX17, ZNF287, TBK1, CHEK2, TUBA1B, LGALS3, MRPL19, CWC25, U2AF1, ENO3, RPL34, CWC27, ZNF470, JUNB, CLPB, MRPS10, ZNF43, ZNF493, ELK3, MICOS10, ALKBH7, CAMKV, SYNCRIP, TSEN2, JADE2, MAST3, CSTF3, CALML4, COX7C, RBM3, RPS6KA2, BACH2, NDUFB4, NUDCD3, PSMD6, ZNF721, MRPL39, ZNF44, SRSF1, RPS6KA5, NDUFA10, MDH2, CWC22, MRPL58, ZBTB21, IKZF3, NUCLEOLIN, C1QBP, ZFP30, YARS2, ZNF91, PARK7, MRPS31, CARF

Column: 41467_2025_59427_MOESM4_ESM.xlsx-FuncAnnoCluster-Unnamed_18
Genes (68): NEK3, TUBA1B, GLI2, TBK1, BBC3, MRPS10, NDUFA10, U2AF1, ZNF43, ZNF251, MAGOH, NDUFB4, ZNF808, CARF, MRPL47, ZNF471, TENT4B, STK10, CELSR2, SRC, NUDT3, SALL1, CYCS, SART3, ZNF470, ELK3, SALL2, MRPL32, IKZF3, PANK1, COX7C, PRPF8, RPL6, RPS6KA2, CCT2, ZFP30, CALML4, ZNF407, SRSF1, YARS2, ZC3H12A, COL11A2, JUNB, CAMKV, NDUFA12, ZNF165, CHEK2, CELF2, ALKBH7, SNRPD3, RPL9, NDUFA2, CACNA1B, NDUFB1, CREB3L2, ALKBH8, CASP3, LGALS3, HSPD1, MRPL16, ZNF44, BACH2, NDUFB3, MRPL19, H2AC11, SYNCRIP, GRPEL1, HOXA5

Column: 41467_2025_59427_MOESM4_ESM.xlsx-FuncAnnoCluster-Unnamed_19
Genes (67): RPS6KA5, NDUFC2, KIF5A, RBM15, MRPS31, RPL6, ZNF285, RPS6KA2, ELK3, NDUFA1, ZNF470, MRPL16, ZNF91, ZNF44, PSMD6, SALL2, NDUFA2, NDUFAF1, TRIM27, NDUFB4, HNRNPDL, BCLAF1, ZNF808, SALL1, MKKS, PRKACB, MAP3K9, MSI2, MAP1LC3B, HOXA5, ZC3H12A, NDUFB1, U2AF1, MRPL39, YARS2, ZFP30, PARS2, PCBP1, SALL3, LGALS3, NFU1, BACH2, DNAJB5, ZNF287, CHEK2, H2AC12, CWC22, ZNF609, NEK3, SRP14, NDUFB3, NDUFA10, MRPL32, ATP5IF1, RBM33, ZNF43, EEF2K, PABPC4, COX7C, MRPS10, MRPL48, STK10, STK4, ZNF83, SYNCRIP, LMAN1, ZNF84

Column: 41467_2025_59427_MOESM4_ESM.xlsx-FuncAnnoCluster-Unnamed_20
Genes (69): COA6, ZNF429, ZNF425, NCBP2, PTBP2, MRPL4, ZNF44, CREB3L2, SNRPB2, ZNF808, ZNF569, NUDCD3, C1QBP, ZNF721, ZNF20, NFU1, H2AC11, ZNF23, RPL9, RPS6KA5, MAGOH, RPS6KA2, ZNF326, SYNCRIP, NDUFA10, HMGN5, ZNF165, HOXA10, PSMD6, GLI2, JUNB, SCAP, MGST1, CHEK2, NDUFA1, RPL6, NDUFB1, TBK1, RPS27L, MRPL13, UBE2L6, ATP5IF1, ELK3, HIGD1A, HTATSF1, SALL3, ZNF606, PRKACB, ZNF282, NEK3, ADAR, ZNF83, ZFP30, SALL2, TRA2A, RIOK2, NDUFB3, VBP1, NDUFV2, SALL1, ZNF287, TTBK2, MRPL16, ABT1, ITPR2, MRPS10, MAP3K9, TUBA1B, RBM15

Column: 41467_2025_59427_MOESM4_ESM.xlsx-FuncAnnoCluster-Unnamed_21
Genes (70): EPHB2, RPS6KA5, SALL3, CAMKV, CASP3, DNAJC24, TUBA1B, CHEK2, NDUFB1, H2AC12, NDUFB3, SCYL2, GRPEL1, ZNF83, DPF1, CACNA2D1, ZNF84, ZNF609, CREB3L2, RCN3, ZFP30, ZNF43, HEATR3, MRPL14, SALL1, COX5B, ADCY7, NCBP2, SFPQ, PRKACB, EIF4ENIF1, ZNF23, RPS27L, MAGOH, TSEN2, BSN, NDUFA2, COA5, ZNF808, ZNF407, MRPL32, CIRSR, HNRNPA1, SART3, NDUFC2, DDX60L, MAP3K9, ELK3, ZNF165, NEK3, HIGD2A, CWC22, RBM15, SCP2, NARS2, RBM3, MRPL58, ZNF568, ZNF285, MRPL43, RAC1, TBK1, ZNF606, RPS6KA2, HOXA5, MTRF1, ZNF780B, SALL2, ZNF10, MRPL4

Column: 41467_2025_59427_MOESM4_ESM.xlsx-FuncAnnoCluster-Unnamed_22
Genes (70): NCBP2, MKI67, ZNF285, DNAJC7, ZNF684, NARS2, ZNF721, GLRX, EPHB2, PDHB, SMN2, ZNF287, MRPL13, RPS18, ZNF44, PRKAB2, LONP1, ZNF85, CWC22, ZNF282, RALY, BAG2, SNRPB2, SALL3, ZFP30, SALL2, RPL6, CCT8, RPS6KA2, PRPF8, HSPA14, SCAPER, EFEMP1, MRPL14, DTX3L, CREB3L2, MRPL42, ZNF808, ZNF83, NDUFA2, PRKCA, ZNF10, KIF5A, MRPL21, GTF2I, SIX2, NDUFC1, ZNF407, COX5B, ZNF84, ZC3H12A, SPEN, MAP3K9, PRKACB, NDUFC2, PDK1, SNRPD3, RIOK2, DDX39B, NDUFA1, ZNF606, MAP1LC3B, CHEK2, SCP2, TBK1, SYNCRIP, COX7C, PABPC4, C1QBP, GNAI1

Column: 41467_2025_59427_MOESM4_ESM.xlsx-FuncAnnoCluster-Unnamed_23
Genes (68): ZNF721, SLC39A6, NDUFB1, SNRPB2, MRPL32, MSANTD2, NOS1, RELA, CPT1A, DNAJC6, ZNF287, LONP1, ZNF529, RALY, PTBP2, SNRPD3, ZNF606, ZNF85, CREB3L2, ZFYVE16, NDUFC1, ZNF320, CHEK2, RPL9, ZNF30, ZNF165, TBK1, SNRPG, UQCRH, PSKH1, ZNF569, FDXR, SART3, SUPT6H, SALL3, KIAA1586, COX7C, NEK3, MRPL3, NARS2, PABPC4, ZFP2, DNAJB5, ZNF84, ZNF429, CSNK2A2, ADCY6, MAGOH, SAP18, EPHB1, HNRNPA3, DNAJC15, PRKACB, NCBP2, MRPL13, MRPL4, CAMKV, TXN, ZNF23, SCYL2, NDUFA1, ZNF423, ZNF282, COX5B, SRSF10, ZFP30, ZNF83, NUBP1

Column: 41467_2025_59427_MOESM4_ESM.xlsx-FuncAnnoCluster-Unnamed_24
Genes (75): EPHB4, MRPL2, PDK1, REPIN1, CASP3, HIF1A, CCNL1, NDUFAF7, HNRNPA1, DPF1, MSANTD2, MAP3K9, ACSL6, ZNF229, COX7C, SNRPD3, PTBP2, TRIM27, LONP1, GNG10, THOC1, SRSF3, CCT5, ZNF83, SCYL2, ZNF285, ZNF568, ZNF287, NDUFC2, SFPQ, RIOK2, MPV17, QSOX1, NDUFS5, MRPL32, HIBCH, DNAJB11, MRPL22, CACNA2D1, UQCRH, ZNF85, ZNF606, ZNF529, CHEK2, ATP6V1E1, ZNF569, CIRSR, RPL9, KIAA1586, SIX2, HOXA5, HNRNPDL, ZNF84, ZFP36L1, NEK3, MRPL42, HIGD1A, RFX2, FDXR, RPS6KA5, NDUFB1, ZNF268, EPHB1, PABPC4, RIOK1, ZNF165, SNRPB2, CDIP1, CWC22, GPX3, RBM15, RAC1, SLC39A8, ZNF407, CDKL2

Column: 41467_2025_59427_MOESM4_ESM.xlsx-FuncAnnoCluster-Unnamed_25
Genes (65): MRPL32, TCP1, TRA2A, SMNDC1, ZNF529, NDUFV2, RO60, CREB3L2, GEMIN6, MRPL44, ZNF721, RPL6, KIF5A, CAPN1, NUP210, LGALS3, RFX3, NDUFS5, ZNF326, FDXR, NEK3, ZSCAN26, GTF2I, RPS6KA2, ZNF84, SNRPD3, ZNF10, UQCRH, ZNF282, JUNB, PRKACB, MRPL40, TBK1, SFPQ, HNRNPA1, ZNF569, HSPA9, SRSF10, LEMD3, ZNF568, CDC42, CDKL2, TMEM8B, ZNF433, MRPL1, PRKAB2, ZNF526, THOC2, CDKL5, ZNF285, NUDT13, PABPC4, NDUFAF1, ZNF638, RELA, NDUFC1, ZNF85, NDUFC2, ZNF808, EPHB4, ZNF606, EPHB2, MRPL4, CCT8, MAP3K9

Column: 41467_2025_59427_MOESM4_ESM.xlsx-FuncAnnoCluster-Unnamed_26
Genes (72): ZNF708, NUCLEOLIN, RPL6, ZNF638, PTBP2, PRKACB, ZNF850, PFDN1, MRPL3, CHEK2, NDUFAF4, CCT5, SEPHS1, NOS1, HOXA5, PDK1, NDUFV2, ZNF84, ZNF566, DPF1, CDKL5, SMNDC1, SLC18A2, CAPN1, ZNF85, PRKCA, HNRNPAB, SNRPA1, KSR1, NDUFC1, JUNB, MYBL2, ZNF282, CASP3, RIOK1, PPIL1, UQCRH, OPTN, MRPL1, HIGD1A, KLF10, BHLHA15, PSKH1, ZNF700, NUDT13, SNRPD3, ZNF568, HPRT1, ZC3H12A, ZNF721, MRPL4, RALY, HNRNPA1, ZNF229, ZNF529, ZNF10, ATP6V1C1, GPX3, SDHD, GABRD, CIRSR, ZNF569, THOC7, ZNF526, STK38, FDXR, CSNK2A2, EPHB2, CCT2, RPS18, BCLAF1, RPS6KA2

Column: 41467_2025_59427_MOESM4_ESM.xlsx-FuncAnnoCluster-Unnamed_27
Genes (73): HNRNPA3, ZNF566, NOS1, ZNF721, SNRPE, CHEK2, ATP5F1C, PSTK, RPS18, GTF2I, BCKDHA, ZNF761, EBF4, ZNF84, ZNF404, PSMA5, PPIL1, ZNF569, RFX2, ROPN1L, ZNF823, CDKL2, RAC1, ATP5PF, SYNCRIP, ZNF85, ZBTB38, SDHD, KSR1, PDK1, SREBF1, PPP1CC, NDUFC2, CSNK2A2, NKTR, PRKACB, GPR37, MAP3K9, CREB3L2, SNRPB2, NDUFAF2, FREM2, ZNF425, MRPL42, ZNF165, ZFP2, PDHX, HSPG2, SNRPD3, NUCLEOLIN, MKNK2, ZNF407, BHLHA15, HNRNPA1, SMNDC1, ABT1, SFPQ, SF1, SRSF3, DPF1, MRPL4, ZNF568, MRPL3, C1QBP, ZNF684, ZNF83, PFDN2, PTBP2, MKKS, NDUFV2, UQCRHL, API5, HOXA5

Column: 41467_2025_59427_MOESM4_ESM.xlsx-FuncAnnoCluster-Unnamed_28
Genes (71): SFPQ, ATG3, ERN1, FOXD2, NPM1, MRPL2, CPT1C, HNRNPA3, RAC1, PPIL1, NDUFV2, NSMCE2, TMEM126A, ZNF287, DNAJC8, PSMA3, ZNF568, OPTN, RPS6KA2, NDUFA8, ZNF404, DNAJC19, CPT1A, LONP1, CDKL5, ZNF320, SMN2, ZNF799, RBMS1, CDKL2, NDUFC1, DNTTIP2, PSKH1, EPHB1, CWC15, EPHB2, OXSM, MRPL3, ZNF84, BCL2L2-PABPN1, ZNF85, ABT1, UQCRH, ZFP2, ZNF700, ZNF638, PDHX, SRPK2, ZNF566, ATP5F1E, RIPK4, SRSF3, SRSF5, HNRNPM, MPC1, RPL21, JUNB, ZNF606, ZNF684, PPARGC1A, ZNF229, CHORDC1, NCBP2, ZNF569, EBF4, CYB5B, ZFYVE16, ZNF721, STRADB, NDUFC2, ZNF28

Column: 41467_2025_59427_MOESM4_ESM.xlsx-FuncAnnoCluster-Unnamed_29
Genes (78): ZNF569, SFPQ, ZNF780B, ZNF883, MRPL1, HNRNPA1, ZNF10, GTF3A, RBM11, ATP6V0E1, HOXA5, ZNF85, WDR75, MAGOHB, CSNK1A1, NDUFA8, EPHB4, ZNF721, ZNF320, NDUFC1, SDHD, ZNF566, CSNK2A2, CMC4, LONP1, ZNF684, MRPL53, PET100, CDIP1, DDX39B, ZNF287, NUCLEOLIN, ZNF425, PRKACB, RPS7, KIF21B, RFX6, HNRNPA3, CDKL2, ACP1, HIGD2A, ZNF404, ZNF440, OXSM, GPR37, PSMA5, ZNF429, KLF12, ZNF155, PSMA4, RBMS1, THOC1, CDKL5, SCYL2, NDUFS5, SNRPF, NDUFAF3, TMEM126B, MRPS18B, HSPA9, NCBP2, SRSF5, DYRK1A, NDUFA5, SAP18, ARID1B, DIMT1, ZNF568, ZNF282, RAC1, MRPL40, IL6R, ZNF165, KSR1, MRPL42, CHCHD1, CCNL1, ZNF28

Column: 41467_2025_59427_MOESM4_ESM.xlsx-FuncAnnoCluster-Unnamed_30
Genes (78): JUNB, SRSF6, RPS18, ACOT13, ZNF883, ZNF287, NDUFV2, ZNF285, HIC1, ZNF274, LSM5, SRSF3, ZNF837, NDUFS5, TMEM126B, RIPK4, ZNF84, ZNF10, OXSM, HUNK, RFX6, ATP5PF, PDK1, ZNF638, SYMPK, RPL21, ZNF721, ZSCAN26, MTFR2, MRPL2, ZNF526, SRPK2, DNTTIP2, KIF21B, ATG3, SRSF5, PFDN4, ZNF320, ST13, PPARGC1A, MRPL50, THOC1, CSNK2A2, ZNF700, NDUFA5, SSU72, ZHX3, GTF2I, CWC15, CCT2, NDUFA2, PRKCA, PSKH1, PLK2, ZNF155, EPHB2, CDKL5, GEMIN4, EPHB4, LSM3, MLXIP, GPX3, STRADB, PSMA3, RPL23, PSMA1, WNT9A, EPHB1, ERN1, MRPL1, ATP5PD, ZNF684, SDHD, ZNF165, ZNF761, MRPS18B, ZNF568, ZNF407

Column: 41467_2025_59427_MOESM4_ESM.xlsx-FuncAnnoCluster-Unnamed_31
Genes (77): MATK, EBF4, RPL14, ZNF681, CSNK2A2, ZNF516, PFDN6, LSM2, SDHD, SRSF10, CHCHD1, PABPC4, MKKS, ZBTB38, ZNF837, ZNF721, NDUFA5, SMAD2, PPIL1, ZNF425, MRPL1, ZNF423, SCYL2, ZNF84, VBP1, MAGOHB, ZNF274, EPHB2, KSR1, SREBF1, PSMA5, SNRPG, PTBP2, ZNF287, ZNF566, NDUFA8, HPRT1, ZNF282, MRPL2, SLC39A8, CIRSR, CDKL2, KLF10, NDUFA2, ZNF285, RFX3, PSKH1, RPS18, RBMS1, ZNF395, NDUFS5, WDR75, NDUFV2, MRPS18C, THOC2, ZNF883, ZNF569, ZNF761, DYRK1B, CYCS, PSMA4, RFX7, NDUFA1, SNRPC, ERN1, SEPHS1, NUCLEOLIN, NDUFAF1, GLRX2, ACSL6, GTF2I, DYRK1A, ZNF165, SRSF6, ZNF85, RPS7, SRSF7

Column: 41467_2025_59427_MOESM4_ESM.xlsx-FuncAnnoCluster-Unnamed_32
Genes (78): CSNK2B, RPL22, PSMA5, CSNK1D, DNTTIP2, PPID, NDUFC2, RBM47, THAP4, MED6, RIPK4, RPS18, RPL19, ERN1, NDUFA1, COX19, ZNF165, ZNF268, RBM11, SRSF3, ZNF440, ZNF395, GTF2I, SRSF5, ZNF85, LSM3, TTC1, ZNF326, CYP2E1, PSKH1, NDUFA8, NDUFV2, MRPS22, ATP5PF, SEPHS1, HUNK, RFX7, ZNF837, ZNF485, ZNF684, NCBP2, ZNF282, SRSF7, THOC7, MRPS18C, PSMA3, PPIL1, ZNF287, USP8, ZNF721, BHLHA15, NDUFA2, PSMA1, RPL23, PRKACB, ZNF681, LSM5, MRPL40, TCF12, ZNF761, ATP5PD, SMDT1, ZFP2, CWC15, ZNF566, EPHB4, DYRK1A, ZIK1, HNRNPA2B1, ZNF823, AGAP2, CSNK2A2, SUB1, MRPS18B, GTPBP3, HNRNPM, RPS6KA2, ZNF404

Column: 41467_2025_59427_MOESM4_ESM.xlsx-FuncAnnoCluster-Unnamed_33
Genes (74): ZNF568, CDKL2, PRKAB2, ZFP2, EIF2AK3, MED4, SF1, PRKCA, VDAC3, NDUFA8, MRPS22, NDUFA5, HSPA4, NDUFS5, ZNF684, CPT1A, RBM47, FREM2, PTBP2, HNRNPM, ZNF558, PRKACB, HNRNPD, ATG12, NDUFA1, ZNF20, WDR75, ZNF566, RBM33, PSMA3, NDUFC2, ZNF10, GTPBP3, MRPS23, LSM3, RFX2, ZIK1, ZNF423, RPL14, SRSF6, NSMCE2, LUC7L3, DYRK1A, ZNF229, ZNF440, SAR1B, ZNF320, HNRNPA1, ZNF823, ZNF681, SNRPD3, ZNF433, GPD2, MAGOHB, ZNF761, LMTK3, HNRNPA2B1, THOC1, BOLA3, RPL21, MRPL1, COX16, ZSCAN26, HSPE1, ZNF285, SREBF1, ASF1A, GTF2I, RIPK4, EPHB1, PSMA4, PSMA5, POLDIP3, HUNK

Column: 41467_2025_59427_MOESM4_ESM.xlsx-FuncAnnoCluster-Unnamed_34
Genes (79): PPARGC1A, PSMA4, DYRK1A, RBMS1, ZNF287, ZNF285, LSM1, LSM2, EPHB1, ZBTB38, LMTK2, THAP6, SF3B6, GEMIN6, ZNF155, NDUFC1, KIN, ZNF761, HOXB8, MTHFD2L, PHF5A, SRSF7, NDUFC2, ZNF684, TAPBP, ZCCHC8, DYRK1B, ZNF57, HLA-A, LMTK3, POLDIP3, VDAC3, MED6, CFI, AGAP4, MED7, MRPS18B, OPTN, ZNF557, PSKH1, SPEN, CDKL5, PRKAB2, HUNK, ZNF721, RPL22, RPS7, BACE2, RPL19, ZNF268, FKBP5, FOXD2, EPHB4, SUCLG2, CPT1C, SNRPG, ZNF282, GPD2, ST13, LSM5, PDE8A, GCN1, ZNF850, PSMA1, RFX2, KRT8, ZNF485, VDAC2, TGFBR2, GSTO2, ZNF229, ZNF569, CHCHD1, ZNF320, TGFB1, ZNF681, UQCRB, ZNF91, RFX3

Column: 41467_2025_59427_MOESM4_ESM.xlsx-FuncAnnoCluster-Unnamed_35
Genes (75): RPL23, ZFYVE16, NRG4, PSMA1, ZNF569, PDK1, MRPS23, LARP7, DYRK1B, CDKL2, GLRX2, ZNF91, ZNF320, PSMD10, ERN1, DHX8, TICAM1, MED7, ZNF761, RPL21, SNRPA1, SF1, SRSF1, ZNF10, ZNF165, ZNF480, HNRNPM, NDUFC1, PSMA3, ACE, GTPBP3, TFAM, SMNDC1, GNAO1, ZNF30, UTP14C, DNTTIP2, RFX3, HCFC1, NDUFB6, ZNF287, NDUFA2, KSR1, ZNF684, HUNK, VDAC1, EPHB4, ZNF28, WNT9A, AGAP2, ZNF155, MITF, SRSF5, ZNF433, VBP1, KLF13, CSNK1D, NDUFA5, ZNF404, CCT6A, ZNF883, DDX39B, MRPS21, CSNK2A2, HNRNPA3, SFPQ, ZFP2, CDKL5, SF3B6, SUCLG2, ZBTB38, ZNF23, RBM47, LSM3, ZNF282
